Paper: PMC12339377 (part 5 of 5)
Source: Rummagene, which extracts columns of genes from supplementary tables. Genes are given as human symbols even where the study used another organism, and not in the table's order.

Column: 41587_2024_2403_MOESM3_ESM.xlsx-TableS6_IFNb_screen_GEPs-Unnamed_20
Genes (143): PAX5, MANEA, MRPL40, RGS13, ELL2, COX5A, SEC11C, C1orf167, IRF4, FCRL5, PRDM1, IL2RG, CRELD2, RORB, ZP3, PRF1, PSMA2, CD52, SYT1, LCA5, PDIA6, CLNK, GZMK, HERPUD1, ENTPD1, UBE2J1, CYBA, ZBTB38, TMEM156, STAP1, ITGB7, JPT1, ITGA4, PKHD1L1, SH3BGRL, DIPK1A, EAF2, IGF1, PRICKLE2, CHCHD10, TCF4, HEY1, MAN1A1, CPLANE2, FCHSD2, TMEM205, ITM2C, DOP1A, SDF2L1, FOXD1, WARS1, MZB1, SH3RF1, SSPN, CKAP2L, HSPA5, PDIA4, BHLHE41, ISL2, NTAN1, SLC35F2, LMO4, TMEM154, ISG20, COPE, MYDGF, NDUFS4, SPTBN1, KCNMA1, COL18A1, CHLSN, BLNK, TMT1A, EVI2B, APOBEC3G, TNFRSF13B, NRN1, PLAAT4, IGFLR1, COBLL1, RNASET2, CLECL1, RGS1, LAG3, TMEM200A, PALM2AKAP2, FBXO6, TET1, C2orf81, TENT5C, TNFRSF18, HSP90B1, QPRT, PPIB, GNG7, HPGD, CD74, SPN, BRCA2, PARM1, TXNDC5, NUGGC, ZBP1, MEF2C, SSR4, MANF, PPA1, NOPCHAP1, ANXA6, NME2, OPTN, ZNG1E, DERL3, PDLIM1, GLO1, BEX5, CPNE5, SPAG8, TNFRSF17, FAM227B, JCHAIN, COL4A4, ASPM, CADPS, TSHZ2, DENND5B, NT5C3A, SCN3A, KIAA0040, STK38L, KCNA2, STAMBPL1, PARK7, JSRP1, SEC61B, PLAAT2, CD79A, H1-3, AIM2, LTB, POU2AF1, NUCB2, HDAC9

Column: 41587_2024_2403_MOESM3_ESM.xlsx-TableS6_IFNb_screen_GEPs-Unnamed_21
Genes (212): DSG2, TNFRSF4, NR4A3, PDGFRL, RASL11A, TMCC3, CFP, FDFT1, LMNB1, ANTXR2, BAIAP2, NIBAN1, MARCKSL1, HLA-DPB1, SQSTM1, PMAIP1, ANXA6, RASSF2, NUB1, CRLF2, IL2RG, HMGCS1, DUSP4, BASP1, FSCN1, CSF2RA, SYNPO, CECR2, DAPK1, TRAFD1, P2RY10, HLA-DPA1, HOMER2, NQO2, LRTM3, NAV1, COA6, MYH11, TBC1D4, CD200, BMAL2, CD74, CKB, SLC41A2, CLU, ARHGAP10, MSMO1, MREG, SH3PXD2A, HLA-DRB5, COX5A, PFN1, CHST2, TMEM231, DAPP1, SWAP70, ATOX1, A4GALT, ICAM5, CST7, BIRC3, ATF3, POGLUT1, IL13RA1, N4BP2L1, GNG11, SFT2D2, CD38, CD207, LAD1, TNNT2, HLA-DRA, COLEC12, CAVIN3, LAMP3, ENO1, GPR183, ARMC9, FGF2, CHST7, LIMCH1, CUL1, ARID3A, SRGAP2C, TMSB4X, TMEM14C, KYNU, ID2, RFTN1, CCR7, LDHA, TRIP10, FDPS, CTNNAL1, SLC9A9, PEA15, SLC22A23, SYNGR2, TSPAN33, GFPT2, SLC7A11, LRRK1, TSPAN13, FAM135A, CLIC2, EVC2, H1-10, MGLL, TIFAB, ACVR1C, ZNF85, FCER1A, ADAM12, CD83, NAA25, RUNX2, PSD3, TFPI, SRGAP1, RUFY3, NRP2, FCHSD2, CCL22, CTTNBP2NL, SYN1, RCN1, IRF4, TRAF1, CRIP1, DUSP5, GADD45B, HLA-DMA, EBI3, ACTB, CIITA, IDO2, RASAL2, TVP23A, ABCC4, CD82, RGS1, DOCK10, PARK7, HSPB1, SQLE, IDI1, GSTP1, IRF8, NFKBID, NOPCHAP1, DMD, ENHO, LCP1, RAMP1, GPX4, SHF, TXNRD1, RHOC, SLCO5A1, ESPL1, REL, SPSB1, CRIM1, RAB9A, PTGIR, PALLD, CDK2AP1, GPR157, TXN, LSP1, PLAAT3, HLA-DMB, RASSF4, ADAM19, ACTG1, MFSD12, HLA-DQB1, ENPP1, SEC61B, ALDH2, HLA-DQA1, HMGCR, CDKN1A, DBI, GEM, CLECL1, CERS6, DPYSL2, DSC2, CD40, SLC15A3, HLA-DRB1, DST, H2AC20, TNFRSF9, DACT3, GPAT3, ALCAM, BLTP3A, CD226, HLA-DOA, PLA2G4C, CRELD2, CALCRL, LY75, DENND5B, ALPK2, AHI1, MCOLN2, HSP90AA1, TAGLN2, HMG20B

Column: 41587_2024_2403_MOESM3_ESM.xlsx-TableS6_IFNb_screen_GEPs-Unnamed_22
Genes (146): CDCP1, DNAH17, MXD1, C5AR1, CEBPB, PLAUR, GBP2, CXCL5, PKM, CDKN1A, PELI1, VNN1, MSMO1, BCL2A1, MET, SLC44A1, NCF2, SDCBP, TCP11L2, PFKFB3, GLIS3, KCNJ15, EPGN, IL1A, AKR1B1, CCL4L2, VRK2, PPIF, PHACTR1, TMCC3, SLC2A6, PTPRE, OSM, NDUFA2, TNFAIP6, MS4A14, DGKE, ATP8B4, EREG, EPB41L3, RGS2, GNA12, C17orf67, IRAK3, ABHD5, INHBA, DMXL2, INSIG1, CRLF2, DUSP4, NAMPT, STX11, TFPI, RALA, MDM2, ANXA1, PLCB1, ITGB8, HMGCR, IL1B, CDH6, SRA1, PTGS2, SRGAP1, AKR1C1, CPD, VEGFA, LDHA, COXFA4L3, SLC25A37, SRGN, TNIP3, CEMIP, SLC43A2, CXCL2, SQSTM1, SLC38A2, AQP9, ARG2, IL6, MRPS6, THBS1, ARL4A, ENOSF1, FOS, RAI14, ANTXR2, IL1R1, KYNU, MBD2, CCL3, ST3GAL1, TNF, G0S2, IER3, SLC2A3, H3-3A, SAT1, CD14, AHI1, VNN2, ZBTB38, CXCL3, CYP51A1, MS4A7, SLC5A3, ACSL1, HIF1A, PID1, EVA1B, SLC7A11, CXCL16, NINJ1, SOD2, PDE4DIP, LDLR, LIPN, PRR16, SLC16A10, PECAM1, ACOT9, SERPINB2, FOSL2, FNDC3B, MCTP2, ABHD17C, CCL3L1, GPR183, SHTN1, EVI2B, MEGF9, FTH1, ATP2B1, GK, BASP1, H2AC6, ANXA5, CD300E, TNFAIP2, PHLDA1, CCL4, ETS2, CXCL8, TXNRD1, BMP6, CCL20

Column: 41587_2024_2403_MOESM3_ESM.xlsx-TableS6_IFNb_screen_GEPs-Unnamed_23
Genes (156): FCGR2B, FCGRT, PMP22, CYP1B1, CAMK1, LYZ, ZMIZ1, GPR34, HLA-DMB, MARCHF1, PECAM1, PYCARD, PTPN6, FCN1, ACTB, STAB1, LRRK2, LAT2, PSTPIP2, ETV5, S100A8, NAIP, CYBB, ALOX5AP, CALM2, VASH1, CD302, FGL2, KIAA0930, C5AR1, ADAM28, HSPA5, SWAP70, CYSLTR1, PLXDC2, CSF2RA, COTL1, NFXL1, CLEC4A, CYB561A3, NT5DC2, PAK1, DOCK10, SLC16A3, GAPT, IFNGR2, TBXAS1, ALCAM, C1orf162, GRB2, VSIR, NCF2, RAB3D, MMP14, CALR, LILRB2, S100A4, PTGFRN, PLXNC1, SPI1, LAIR1, CD84, LCP1, JAML, SPINT2, S100A9, ITGB2, RPS6KA1, TGFBI, ANPEP, ARPC1B, FUCA1, SLC11A1, BMP2K, ITGA4, PLBD1, RASSF2, CSF1R, MPEG1, FMN1, AHR, SLC43A2, SEMA6B, GPR68, AOAH, CCR2, CEBPA, GPCPD1, ITGAV, HCK, IRAK3, SPRED1, CTSH, SYK, FGD4, DAB2, MYO5A, CORO1C, GSN, DOK2, ADK, ASGR1, LAPTM5, CD4, MMP9, HLA-DRA, IL13RA1, ZEB2, CD300LF, ITPR2, LIMS1, ARRDC4, FERMT3, MEGF9, NHSL2, ADAP2, SLA, ID2, GNAI2, HLA-DMA, HSP90B1, EPB41L3, SLC16A6, RXRA, CYBA, OLR1, LACC1, KCNK6, TMEM138, ABCC3, ALDH2, TWF2, TMT1A, CD36, YWHAH, LTA4H, MRC2, ENG, HERPUD1, LST1, AIF1, CKLF, CD101, ABHD2, GAS7, LMNA, HLA-DRB5, ACTG1, NRP1, ITGAM, RGS12, ARHGAP18, CLEC5A, ALOX5, DAPK1, PDK4

Column: 41587_2024_2403_MOESM3_ESM.xlsx-TableS6_IFNb_screen_GEPs-Unnamed_24
Genes (138): ATP5MC3, ACP2, IRAK1, ABHD12, NME2, FNIP2, MGST1, PDIA6, SDCBP, GCHFR, RPS27L, TIMP2, CORO1C, DAB2, CSTB, LGMN, PFN1, TSPO, BCAP31, RRAGC, AGPAT2, NANS, S100A11, CD63, NRP2, BRI3, LHFPL2, ADI1, TIMM8B, ANXA5, DBI, CALR, FUCA1, PLD3, CFL1, IFI30, CD68, SGK1, PSAP, CYFIP1, LAIR1, CALM1, SDC3, VAT1, CTSZ, CCL2, GAPDH, GSTO1, DNASE2, AHNAK, HSP90B1, MGST3, TMEM38B, G6PD, PRDX1, ENO1, CRELD2, CTSB, LGALS3, ATOX1, TKT, HSD17B4, HOMER3, BLOC1S2, TBC1D2, GM2A, OTOA, ASAH1, FTH1, SQSTM1, ATP5F1E, NTAN1, IDH1, SPIRE1, NPC2, TDP2, AP2S1, CD163, GPNMB, LYSET, TALDO1, ATP6V1F, VEGFB, CTSL, CHCHD10, MPP1, IFITM10, PGD, RAB5IF, RALA, RAB32, CD9, TNFSF12, COPE, SGTB, SLC36A1, AKR1A1, TUBA1C, LAMTOR2, NLN, ATP5PD, GRB2, MYDGF, OAZ1, GLUL, LIPA, ANXA4, GPX4, CTSD, FTL, FCER1G, MFSD1, BLVRB, SETDB2, SH3BGRL, POLR2L, CYP27A1, GNPDA1, CREG1, HYOU1, MYL6, LGALS1, SERF2, ATP5MF, YBX1, PLIN2, ANXA2, NPL, PDXK, VIM, TXNRD1, P4HB, CAPG, IQGAP2, ACP5, PLA2G7, SLC38A6, HMOX1

Column: 41587_2024_2403_MOESM3_ESM.xlsx-TableS6_IFNb_screen_GEPs-Unnamed_25
Genes (139): KIF14, DUSP8, PAK1IP1, NFIA, NUSAP1, CEP290, WASHC4, ANKRD42, JUND, MCAM, ZNF229, H1-1, CCDC112, CADM1, ATAD5, SC5D, ESF1, HSPE1, RPS2, THOC1, RPL36A, RPS8, MORN2, TCEAL2, RPS16, MPZL1, H1-2, PCSK1N, NBEA, POLQ, USP14, DDX10, MLF1, H2BC9, VSIR, H1-4, BOLA3, HYKK, CHD9, PLAGL2, SPRY1, C12orf57, TBC1D16, LMNA, RRP15, H3C10, PDE3B, MATCAP2, PLEKHH2, NOL8, CD8B, PRDX1, RPLP0, HSP90B1, RPS12, PPA1, TRABD2A, TRMT5, RFC1, RIF1, PHLDA2, NIBAN1, PKIA, C1QBP, PEAK1, GNG7, ENPP1, RPL12, RPLP1, IL7R, AFDN, CCP110, TMSB15A, PDE4B, CDC20B, DEPDC7, DOCK3, H1-5, ZNF208, EFCAB11, LGALS1, H1-3, DENND2C, AHR, RPS18, SPMIP8, PUS7L, FTCD, HSP90AB1, GPR155, MYO1C, CNFN, MAML3, KIAA0408, BCL2, MCOLN2, H2BC18, JAM3, CD8A, H1-0, CMTM8, NOLC1, ANK3, TIAM1, RPS6, ATP6V0A1, MARCKSL1, LAG3, TTC32, INSR, CD3D, ADARB1, RPL13, DNAJB1, GPX4, CYP46A1, MMS22L, SHLD2, PIERCE1, HPGD, H1-10, PGLYRP2, PTPDC1, RPS5, MAGEE1, NPM1, RPS19, GNL3, POLR1F, EIF5B, CTTNBP2NL, CETN2, PSRC1, MYEF2, TPX2, SPECC1, SNAPC1, RPL23, PABPC1

Column: 41587_2024_2403_MOESM3_ESM.xlsx-TableS6_IFNb_screen_GEPs-Unnamed_26
Genes (123): IFI44, IL7R, LDHA, BCAR3, P2RX5, NFKB1, ACTG1, GPR68, ATF4, SVIL, ITM2C, CCR7, SIPA1L1, EMP3, AHI1, METRNL, RCAN3, CD83, TCF7, CTNNB1, RBM3, AHR, HOXA10, HDGFL3, GRAMD1B, FES, TRAF5, TPM4, PAWR, SLC27A2, IFITM3, LY6E, MX1, RUNX3, PRCD, CD2, PPP1R14B, PIK3R1, CD2AP, FUT7, GNLY, ITGA1, ISG15, SPINK2, NMI, ZC2HC1A, ZNF730, DUSP4, TTN, ASAP1, TXN, MMRN1, RALA, DST, USP46, SLC44A1, GPR183, IFITM2, COTL1, FAM241A, CD55, GZMK, VIM, PKIA, BST2, HSPD1, RAB3GAP1, ID2, ITGAX, RASSF8, SCT, ATP8B4, TNFRSF18, KIT, SCML1, TNFSF4, DNAJA1, SLC39A10, WIPF3, TOX2, STAP1, ZEB1, SNCA, PTK2, JAG1, IL18R1, IL1R1, AFF3, DAPP1, IL12RB2, SRGAP3, RBBP8, SOX4, KDSR, CD44, KDM5B, PLP2, CTSW, DLL1, MAFF, HOXA9, SELL, DDIT4, SPATS2L, TMEM123, NAP1L3, IFI44L, LAP3, TCF4, CCDC50, CNN3, HAPLN3, SOCS1, CLDND1, TIAM1, S100A11, KLRC1, BHLHE40, DACH1, TNFSF13B, INPP4B, SMAD1, GALNT2

Column: 41587_2024_2403_MOESM3_ESM.xlsx-TableS6_IFNb_screen_GEPs-Unnamed_27
Genes (87): HNRNPAB, C1QTNF7, CETN3, TIAM1, ACTG1, RUNX3, NASP, ENPP1, WDHD1, DUSP6, CISH, FABP5, NME1, KIT, HSPA5, IER3, CTSW, TUBA1B, PAFAH1B3, EZH2, DPP4, VARS1, VIM, TXN, DIS3, GUCY1A1, NEFH, HELLS, CCDC14, MMS22L, RPLP0, TNFRSF18, DHX29, HSP90AB1, GGCT, IMPACT, AFF3, PPP1R14B, CABLES1, MRAS, TYMS, ENTPD1, DACH1, LDOC1, HSPE1, PSME2, LTB, CDCA7, CCND2, ACTB, CRTAM, C1QBP, DUT, NPM1, HSP90B1, POGLUT2, ZWINT, CXCR3, LGALS3, ELOVL6, PRDX1, ITM2C, MRC2, PAWR, HSPA8, LTA, RPS2, FLG2, RGS16, TNFRSF4, GMNN, UMPS, CSF2, NME2, PKM, SC5D, NHP2, GAPDH, DDIT4, HSPD1, SPRY1, EIF2A, SLC1A5, MLF1, LIF, MORN2, RPS5

Column: 41587_2024_2403_MOESM3_ESM.xlsx-TableS6_IFNb_screen_GEPs-Unnamed_28
Genes (146): IFIH1, MAP7D3, PMAIP1, HAVCR2, CCL3, RNF19A, ATF4, ZFP36L1, LMO4, TNFSF11, RAB26, ATP11C, PLEK, CRTAM, KIR2DL4, IFIT3, FASLG, KLF6, CCL3L1, GNLY, IPCEF1, OASL, ID2, GCH1, IRF7, IRF4, HSP90AB1, METTL1, ZNF267, EGR3, ISG20, ICAM1, HSP90AA1, BCL2, DDX60L, CIT, GPR18, RASGEF1B, FOS, DUSP2, KIR2DL1, EGR1, WDR43, KLRC1, TNFSF14, RGS16, PRRG4, CD226, IER2, ACTG1, ARID5B, SDCBP, EGR2, NOP16, GPATCH4, ACTB, HSPA5, CD48, HSPA8, SERPINB9, IKZF2, CCL4, IFIT2, NR4A1, KLRD1, IER3, SLC3A2, STARD4, NOLC1, CREM, PTGER4, DNAJA1, CDK6, NR4A3, RIGI, SAT1, NFKB1, NFKBID, XCL2, IRF8, TNF, GZMB, HIF1A, PHLDA1, TGIF1, PKM, VSIR, SLC1A5, XBP1, GBP2, NABP1, KLF10, IVNS1ABP, NIFK, NFIL3, SLA, TNFRSF4, ISG15, NR4A2, IFNG, DDX21, MYC, RBM3, VMP1, PNO1, MAP3K8, JUNB, WARS1, TAGAP, CCND2, GFOD1, CHAC1, XCL1, SLAMF7, RGS10, MAGOHB, MAT2A, HOPX, ESF1, SPRY2, GBP1, RILPL2, NFKBIA, IFI35, KDM6B, ZBTB16, TNFRSF9, CD69, ELF1, NFKBIZ, BRIX1, HEG1, FEZ1, BIRC3, PRNP, ANKRD28, CD160, CD55, EHD4, EPOP, EVI2A, CCL4L2, IKZF3, BTG2, IL18RAP, HSPH1

Column: 41587_2024_2403_MOESM3_ESM.xlsx-TableS6_IFNb_screen_GEPs-Unnamed_29
Genes (282): LY6E, RNF213, HELB, SAT1, IPCEF1, HAVCR2, TENT5A, SP100, IKZF3, CLIP1, OPTN, IFI35, CEBPD, CASP4, ICE1, CD164, CCSER2, SKI, FCGR3A, IFIT2, PDCD4, SAMHD1, ANKFY1, PARP11, EHD4, IGFBP7, NKG7, TRAFD1, MT2A, NUB1, TAP2, HSP90AA1, GIMAP7, HSH2D, OAS1, SLFN5, APOL6, ISG20, RASGRP1, KLHL6, EVL, SP140, CCND2, TBC1D1, RBPJ, TRIM25, IL6ST, SETBP1, KLRD1, RASGEF1B, GZMA, IFI44L, ARK2C, DNAJA1, SH3GLB1, DDX60, C21orf91, DDX60L, IFIT3, IFI44, NT5C3A, TRANK1, MAP3K8, PMAIP1, CD2AP, SAMD9, CTSS, ACTB, ISG15, RNASEH2B, CD48, ABCA1, GBP3, ADAR, BMPR2, IFI6, PARP12, RESF1, TRIM22, LAP3, KLRB1, EPSTI1, TMEM123, CYTIP, PALM2AKAP2, ERICH3, ZBP1, UBALD2, GIMAP2, ELF1, JMJD1C, GIMAP8, PSMA4, PYURF, ACTG1, RTP4, CHMP5, WASHC4, SPATS2L, ZNFX1, TRIM34, SBK1, ODF2L, SAMSN1, IFIT1, STAT1, IL18RAP, CASP1, PMEPA1, SCLT1, IFIT5, JUND, ZNRF1, RAPGEF6, HSPA8, CLEC2B, SCARB2, LGALS9, MCUB, SHFL, IRF7, ME2, ZCCHC2, GOLGA8N, USP15, PNPT1, GCH1, IFI16, PARP9, YEATS2, CCL5, MORC3, APOBEC3G, ZC3HAV1, LUZP1, NRIP1, BCOR, NASP, PLAAT4, ZNF267, RABGAP1L, GPR180, RAB3GAP1, PTPN2, STX17, EXOSC9, OAS3, DOP1A, UBE2L6, SAMD9L, IFIH1, PDE4D, FASLG, ATOSA, PSMB9, XAF1, MLLT3, SOCS1, ENDOD1, RIGI, IVNS1ABP, RSAD2, SLC25A28, HIPK2, GNLY, TNFSF10, RBCK1, TMEM140, ETNK1, STAT2, TRIM21, PTGER4, CHST2, APOL1, RAB31, CYLD, TANK, BAZ1A, XRN1, PSME2, MAML2, TRIM14, IL2RB, AZI2, TRIM56, DOCK10, FAS, SLAMF7, CTSC, BAG1, CNP, USP18, POMP, IFITM2, IRF1, NMI, GIMAP4, GBP4, RPS19, PIK3AP1, TRIM38, C1GALT1, EIF4E3, RIF1, KIAA0040, GBP1, CD96, RPS6, XBP1, OASL, ERAP2, MTHFD2, PRR5, TTC39B, LPIN2, RPAP3, GIMAP6, LMO4, TMSB10, CLIC3, JAK2, CD38, GOLGA8R, HIVEP2, HERC6, PRF1, TYMP, ZNF107, OAS2, SLFN13, GBP2, PML, HIF1A, NBN, SKIL, SMCHD1, WARS1, GADD45B, N4BP1, PPM1K, MX1, SYNE2, SYTL2, HELZ2, GPR155, PRDM1, BST2, CARD16, ANXA1, EIF2AK2, THOC7, PSMB8, SPTLC2, GBP5, NABP1, EZR, PIM1, CXCL10, TAGAP, KLF6, PCGF5, MX2, SP110, IFITM1, UPP1, FNDC3B, PARP14, TOP1, MYL12A, PHF11, PRKAG2, RPS6KA5, ECE1, DYNLT1, HERC5, PI4K2B, CMPK2, HSPA5, PLSCR1, DRAP1, DTX3L, JUN

Column: 41587_2024_2403_MOESM3_ESM.xlsx-TableS6_IFNb_screen_GEPs-Unnamed_30
Genes (104): SLC2A3, FAM43A, NKG7, CLDND1, CASP8AP2, FCMR, RNF19A, SHPRH, SLC35E3, H1-4, PABPC1, DTHD1, TNFAIP3, IRF1, MYBL1, H1-2, RPS27L, IVNS1ABP, KLF6, SYNE2, CYLD, RPLP1, SLFN13, TXNIP, GPRIN3, PDE3B, PCNX4, BCL11B, ZBTB37, SLA2, GPATCH2L, XPO1, TRIP11, USP8, CD226, A2M, CD44, PTGDR, PIK3R1, CEP78, KLRB1, MIS18BP1, CLEC2B, RPAP2, MDM2, KLF2, FGFBP2, FBXO22, PDCD4, ABLIM1, RNMT, ITPR2, ZC3H6, CCSER2, KLRD1, ARRDC3, H1-10, EOMES, CX3CR1, KLRC3, RESF1, IL2RB, DOCK5, RIF1, RPS19, TIGIT, CD96, EVI2A, GNPTAB, ADGRG1, PPIG, RPS12, KLHL6, SLFN5, CXCR4, H1-3, GOLGB1, RASGRP1, ZFP36L1, RPL13, HOPX, PLEK, HMGB2, GNLY, JMJD1C, ZBTB16, GZMA, REV3L, AKAP5, CHD9, KDM7A, RUNX3, PLCG2, CCL5, EPHA4, GAS7, MAF, GCHFR, EVL, SPOCK2, ZNF518A, MLLT3, LYZ, CMC1

Column: 41587_2024_2403_MOESM3_ESM.xlsx-TableS6_IFNb_screen_GEPs-Unnamed_31
Genes (110): HSP90AA1, HSP90AB1, GFOD1, RPS16, GPX4, LDHA, RPS6, IL32, ATF4, SLC25A4, TUBB4B, ATP1B3, RPLP1, CD7, ZC3H8, OPTN, CD164, DDX21, DNAJA1, NFKBIA, GNL3, MAT2A, CD48, CYP51A1, STMN1, BAX, KDSR, CD3D, RPS19, ODC1, POLR2A, HSPA5, PPDPF, JUND, NCOR2, PHPT1, DDIT3, CRIP1, GAPDH, CD3E, NPM1, SH3GLB1, DCXR, GMNN, IER2, ADI1, TXNRD1, ZNF326, SKIL, HSPE1, NKG7, RPS8, BNIP3, RPL13, PLCG2, PPA1, RPS18, RPS5, TARS3, RPLP0, LGALS1, HMGB2, RILPL2, METRNL, HSPH1, TUBA1B, NASP, SYCP3, PLEKHO1, PABPC1, S100A4, RRBP1, TRIM8, SLC3A2, FCER1G, RPL36A, RPS2, HSPD1, IRF1, XPO1, HNRNPAB, MARCKSL1, GOLGB1, PSME2, PKM, TARS1, BAG1, GADD45B, RPS12, PSMB8, TMSB10, S100A11, ACTB, FADS1, TPM4, NME2, EMP3, RPL23, VIM, GNPTAB, RPL12, HSP90B1, C12orf57, KIF20B, LDLR, SAMHD1, PLP2, ZC3HAV1, PPP1R14B, PRDX1

Column: 41587_2024_2403_MOESM3_ESM.xlsx-TableS6_IFNb_screen_GEPs-Unnamed_32
Genes (100): SUB1, SLA2, INPP4A, RNASE6, TCF4, FXYD2, ERN1, TNFSF13B, PACSIN1, SEC61B, CD38, GUCY1A1, LILRA4, ST3GAL4, NRP1, PLD4, CD74, MZB1, SFT2D2, MAP2K6, CD4, FYB1, P2RY6, DCBLD1, IDH3A, TYROBP, SKAP2, ZFAT, GALNT3, ITM2C, ARL4C, IRF7, IL3RA, JCHAIN, RUNX2, P2RY14, MAN1A1, MCOLN2, SLC15A4, CLEC4C, TXNDC5, ANTXR2, TSPAN13, CMKLR1, LGMN, IRF8, RBMS1, FLT3, ZNF425, VASH2, COX5A, CST3, IFTAP, CNTLN, PPIB, MILR1, PTGDS, SMPD3, PLAC8, DAB2, CCDC88A, RRBP1, GMPR, WDFY3, RSAD2, SPIB, LIME1, SYCP2L, KIAA0513, SPN, PDIA4, GAPT, CTSC, MAP1A, MYL12A, ENPP2, CATSPERT, GLT1D1, RGL1, FLNB, CLIC3, LAP3, EPHB1, COL24A1, SCN9A, IGF2R, HESX1, GRAMD1B, COBL, SSR3, IQGAP2, CYTH4, DOCK1, FUT7, MPEG1, IKZF2, S100A6, NPC1, ALOX5AP, PSMA4

Column: 41587_2024_2403_MOESM3_ESM.xlsx-TableS6_IFNb_screen_GEPs-Unnamed_33
Genes (52): TBC1D31, ISOC2, PLEKHA7, CENPW, MCM4, FTSJ3, VASP, GPAT2, SRGN, MT1F, LDHA, MYO5A, CAP1, TET1, ZWINT, NIT2, HELLS, GIMAP4, PRKAR1B, MYH9, NKG7, ITGB2, CD80, BCAS1, ATP5MK, CFAP20DC, NOP14, CDCA7, S1PR5, HDAC9, EOMES, FSCN1, GINS2, FAM131C, FCGR3A, PCNA, KCNMA1, TYMS, SMARCC1, NXPH4, ROBO1, CDKN2A, AHNAK, SNRPA, PIK3R3, BMAL2, ABCA6, HENMT1, TLR4, MAPK12, RHOG, CCDC167

Column: 41587_2024_2403_MOESM3_ESM.xlsx-TableS6_IFNb_screen_GEPs-Unnamed_34
Genes (160): IRF1, DTX3L, RBM43, IRF7, APOL6, ZBTB20, LY6E, CLEC2D, ETS1, PARP15, LGALS9, RNF213, TNFSF13B, PI4K2B, EXOSC9, WDFY1, IFIT2, IFIH1, SP110, STAT1, BRCA2, SUB1, SAMD4A, IFITM2, TRANK1, PSMA2, B3GNT2, PMAIP1, ZBP1, ALPK1, NT5C3A, ACSM3, CXCL10, IFIT3, WARS1, BCL11A, HERC5, HELB, PTPN1, KIAA0040, SAMD9, UBE2L6, SAT1, CFLAR, PARP9, LPIN2, AP3B1, MAN1A1, PARP14, IFI16, ENDOD1, NBN, SAMD9L, AZI2, INPP1, HERC6, LTB, TENT5A, MT-ND5, ODF2L, FAM107B, EEF1A1, BST2, ITGA4, TLR7, TMSB4X, MX1, ISG15, OAS1, GBP5, RNASEH2B, CCSER1, DRAP1, NEXN, ARHGEF3, UTRN, MYL12A, MNDA, PNPT1, RIPOR2, PALM2AKAP2, CMPK2, FGD2, TCF4, TRIM14, ISG20, IFI35, LAP3, RNF19A, ZNFX1, SMC6, RSAD2, TNFSF10, RTP4, GBP1, STAT2, XAF1, EHD4, GBP4, RPS6, PLEKHG7, NUB1, FAS, JAK2, SP140, TMSB10, PPM1K, RPS16, RPS2, BAZ1A, GBP2, MEF2C, SLFN5, TYMP, TRIM21, ZNF267, NMI, LACTB, IFI44L, SYNE2, TXNIP, TRIM22, DDX60L, XRN1, EVL, DDX60, IFIT1, PLSCR1, DNAJA1, RESF1, HAPLN3, MX2, CARD16, IFI6, OASL, EPSTI1, CHST12, IFITM1, OAS3, EIF2AK2, USP18, PSMB9, RPL12, RPSA, CCR7, OAS2, RABGAP1L, USP25, CASP1, RPS24, RIGI, N4BP1, SAMHD1, SOCS1, DYNLT1, SELL, CACNA1A, RPS12, IFIT5, IFI44

Column: 41587_2024_2403_MOESM3_ESM.xlsx-TableS6_IFNb_screen_GEPs-Unnamed_35
Genes (107): DCTPP1, IRAG2, SEC61G, HLA-DQA1, PPA1, HSP90AA1, PYCR1, SYNGR2, APRT, PDCD5, CCT7, SLIRP, LDHA, FABP5, PPIB, NOP16, HSPD1, LDHB, SEM1, NDUFAB1, PRMT1, PSMA7, HLA-DRB1, NPW, MICOS13, EIF5A, EIF4A1, RPL22L1, CALR, HSP90AB1, NPM1, NME2, PA2G4, NPM3, CCT2, CYCS, HSPE1, KIF26B, MIF, ACTB, HOPX, ABRACL, ATP5PF, VDAC1, SRSF3, TUBA1B, RUVBL1, DDX21, CCT5, RANBP1, HSPA5, PPIA, ACTG1, NHP2, POMP, BCAT1, SNRPF, HLA-DRA, MRPL12, PFN1, PTPN6, BOLA3, TRAF1, NUCLEOLIN, SLC25A3, SNRPE, TUBB, HLA-DQB1, PARK7, CORO1A, RPS26, C1QBP, ATP5MC1, PRDX1, NME1, HNRNPA1, TUBA1C, HLA-DRB5, YBX1, CCT3, PPP1R14B, DUSP4, HLA-DPA1, RAN, PGK1, SMS, ATIC, TXN, ATP5MC3, ODC1, TCP1, HSPA8, SNRPD1, PHB1, UQCRQ, PSMB3, PAICS, CCT6A, SRM, PKM, IL4I1, PHB2, BID, GNL3, SERBP1, ID3, ENO1

Column: 41587_2024_2403_MOESM3_ESM.xlsx-TableS6_IFNb_screen_GEPs-Unnamed_36
Genes (160): IPCEF1, PLAAT4, GIMAP1, METRNL, NKG7, UTRN, CD2, CCL4, RASGRP1, CD7, PTPN4, ADGRE5, CLEC2B, CD38, GADD45B, IKZF3, CD160, GNG2, SOCS2, EVI2A, MLLT3, CHST12, SLAMF7, AREG, NABP1, APOL6, CCL5, GBP3, SH2D2A, NFIL3, FASLG, MX2, TYROBP, NCAM1, CARD16, LAX1, SLFN12L, SYNE1, MAFF, IFNG, PTGER4, CCL3, XCL2, KDM6B, LYST, IFI6, SLFN5, SYTL2, GZMB, PRR5L, BIN2, CD96, RNF19A, EOMES, SAMD3, CD247, ETS1, ZFP36L1, GIMAP6, ZNRD2, PHLDA1, EGR1, KLRC2, ANKIB1, HELB, KLRK1, RAC2, ARK2C, CIMAP3, FGFBP2, NUB1, TNF, JUNB, AAK1, LUZP1, USP18, CEBPD, IL2RB, PYHIN1, TNFAIP3, KLRF1, ISG15, GIMAP8, TNFSF14, PRF1, CCL4L2, RAG1, SLC2A3, KLRD1, IFTAP, PIK3R1, RNF213, EVL, KLRC3, GIMAP5, SPRY2, PIM1, STOM, KLRC1, XBP1, CLIC3, NFKBID, MAP3K8, SLFN13, SAMD9, TAGAP, GBP2, NFKBIA, SYNE2, ERN1, SLA, HSPA5, HDGFL3, XCL1, CDCA2, PDCD1, PLEK, FOS, CST7, APOBEC3G, SH2D1B, CCL3L1, CD69, NR4A1, GNLY, HCST, IL32, AOAH, LPIN2, RAB27A, PRDM1, MX1, HAPLN3, HAVCR2, GIMAP4, GIMAP7, TNFSF10, ISG20, OASL, EGR2, MYC, VMP1, C1orf21, CD34, OAS1, DRAP1, SATB1, GZMA, RORA, CTSW, NR4A3, EGR3, JAG1, DUSP2, NR4A2, KLRB1, FCGR3A, IL18RAP, RSAD2, MYLIP

Column: 41587_2024_2403_MOESM3_ESM.xlsx-TableS6_IFNb_screen_GEPs-Unnamed_37
Genes (196): TRIM14, MGST1, CD34, IFITM3, BAALC, PLXDC2, H1-0, XRN1, IFI44, BMP1, CELF2, CD38, DST, TESPA1, CSF3R, GIMAP2, TNFSF13B, CERS6, GMPR, IFI44L, SEMA3C, DDX60L, NOG, PTMS, CCDC171, TFEC, HESX1, TBXAS1, CHST12, PLAGL1, OAS1, PLSCR4, NREP, SAMD9, MED12L, BIN2, EREG, MLLT3, MAP7, MX1, DRAP1, SOX4, CLIC2, PCLO, RAP2B, IFIH1, MSRB3, RIGI, PRKACB, LMO2, CFH, MEIS1, CRYGD, IFTAP, TNFSF10, SATB1, INPP4B, GBP4, PRSS2, BAZ1A, F2R, HPGD, TMEM150C, BST2, LPCAT2, MAGIX, N4BP1, CDCP1, NUCB2, OASL, PHGDH, MYB, GP1BB, CMBL, CTSW, ST8SIA6, SERPINB1, ZMIZ1, PHACTR2, TFPI, IFIT1, LAP3, EGFL7, SPATS2L, GUCY1B1, IFIT2, PLOD2, NEDD4, IGSF10, IFI35, ISG15, CD84, RPS24, TKT, DACH1, ATOSB, JAKMIP2, OAS2, NPR3, HACD4, TSC22D1, SLC27A2, ZCRB1, CLEC2B, HBD, PRSS57, RNF217, SPN, ZNF618, IQGAP2, SMAD1, ATP10A, H2AC25, NAP1L3, ALDH1A1, NMI, IL18, BIVM, ITGA4, GNA15, CLEC11A, ARMH1, HPGDS, PARP9, GATA2, EPSTI1, AKR1C3, CAVIN1, BEX3, ANP32B, C1orf21, TYROBP, AIF1, ITM2A, STAT1, SPINK2, CRHBP, MAN1A1, NDUFS4, ETS2, OPTN, SYNPO2, HDX, ZNF385D, CYTL1, ANXA1, CMPK2, LDHB, CDK6, RSAD2, LTC4S, GPR141, KDM4D, TSPAN10, DDAH2, ATP8B4, IGF2BP3, SLC40A1, MRPL16, SOCS2, GNAQ, COL24A1, HOXA9, CDADC1, RTP4, FLT3, VAMP5, SERPING1, HTR1F, RAB32, SMIM24, IFI6, IL1B, DDX60, TLR3, SLC14A1, MT2A, SCML2, CYBRD1, NFE2, PSMA6, SPATA13, DYNLT1, RBM43, ANKIB1, LANCL2, RNASEH2B, HMGA2, HCST, MMRN1, APOL6, DPY19L2, GUCY1A1, APOL1, IFITM1, PLEKHA5

Column: 41587_2024_2403_MOESM3_ESM.xlsx-TableS6_IFNb_screen_GEPs-Unnamed_38
Genes (130): TRABD2A, FOXC1, ACOXL, RBPJ, SYT1, ITK, LCP1, PLGRKT, BCL11B, IKZF1, CSF2RB, ACTG1, TMSB10, VDR, DUSP4, ACTB, HCK, CFH, CAPN2, IFI27L2, TBX21, CDS1, TMEM178B, MAP3K6, ARL6IP5, DIAPH1, IL32, RAB31, LCP2, F2R, RAB34, LDLR, FANCD2, ABAT, IL7R, MSN, HDLBP, IL2RB, STK39, FDPS, TSPO, MYL6, PTP4A3, GPR171, UFL1, GPRIN3, SPATA13, CD58, KLRC3, NELL2, TSHZ2, SPATS2L, ACAT2, CD8B, CRIP1, CENPW, ARPC2, NFIC, GAPDH, CTSH, FES, PIK3R3, TPRG1, MTHFR, ANXA6, IGFLR1, RNF157, SMARCA2, TNIP3, POU2F2, TOX, FCRL5, ST8SIA1, CCND2, TNFAIP8, LYST, SYT17, SPG7, ERCC5, SNX22, BCL2L11, TMCC3, VIM, MTSS1, HIC1, HOMER2, ITGB2, CD3E, IL4I1, ANXA2, CCL22, S100A11, ARL14, HMOX1, ATP2B4, CD2, NDUFS5, ITGAX, DPYSL2, GRAMD1A, CD86, TMSB4X, SNRNP25, ZBED2, ARPC1B, ZWINT, NCF2, DHCR24, MT1F, NFATC2, SLCO3A1, RGS10, AHNAK, MT-ND5, ARHGAP30, DBI, LMCD1, INPP4B, ITGAL, UQCRH, ZBTB32, LMNA, PREX1, PTGIR, CD96, CTAGE6, ENTPD1, SLFN12L, CD8A, NDUFB3

Column: 41587_2024_2403_MOESM3_ESM.xlsx-TableS6_IFNb_screen_GEPs-Unnamed_39
Genes (187): NIN, RRBP1, MYH9, LY9, HSP90AA1, CD63, VIM, POLR2L, PGAP1, PLCG2, SQLE, GADD45A, MARCKSL1, ASAH1, DDIT3, NOP58, CD70, LACTB, CFLAR, COX6C, DBI, RPS24, ZDBF2, CDKN1A, TXNRD1, ABHD5, TUBA1B, MAFG, IDI1, EIF3A, CEP170, BASP1, TUBB4B, PCNA, TPM3, RPL12, SLC5A3, PHPT1, ANXA5, LGALS3, RPS2, NPM1, PPIA, GADD45B, SEC11C, TPI1, SLC25A3, TALDO1, GCLM, HSP90AB1, TMSB10, DYNLL1, HSP90B1, ANP32B, CCSER2, GPR183, TUBB, CCDC88A, TUBA1A, SAT1, SAMSN1, UQCRH, BAX, NFKB1, CYP51A1, CKS2, FKBP4, REL, INSIG1, SYNGR2, ADI1, MARCKS, NUCLEOLIN, SERBP1, TES, USP14, COXFA4, RPS6, ZFP36, RPSA, CDK2AP2, DDX21, COX17, ATP1B3, PPP1R15A, MSMO1, PHACTR1, SRSF3, MT-ND5, ODC1, PA2G4, KIF3A, ARPC2, CREM, PFN1, PIK3R1, ZNF331, PABPC1, NOP56, MANF, YBX1, PCNX4, RGS2, RPS16, CTSZ, RPS27L, CYCS, MTSS1, KDM6B, CD83, EIF4A1, NFKBID, GAPDH, CD99, RPS12, EMP3, ATP6V1F, TAGLN2, HNRNPAB, HMGCS1, ZC3H8, PSMA7, MSN, NR4A2, YWHAE, CCR7, KLF6, JUNB, HSPA9, HERPUD1, RBBP8, ZNF26, JPT1, NFKBIA, FLNA, REV3L, CCT6A, IMPDH2, YWHAH, RPLP0, MYL6, BIRC3, EIF3J, RESF1, CFL1, NUP58, RALA, CALM1, SESN3, METRNL, SLC3A2, SOD2, ZBTB10, IFI30, IRF4, HNRNPM, FTH1, RPS26, ILF2, FYN, STMN1, COX7B, EEF1B2, FOSL2, ZMAT3, MAP3K8, GHITM, NME2, SNX9, SEC61B, CALM2, CMSS1, MDM2, RAB11FIP1, SQSTM1, H2AZ1, ZFP36L1, MOB1B, TP53INP1, TARS1, DNAJA1, SPTBN1, EEF1A1, FAM107B, PRMT1, FTL, EIF5B
